Source: Rummagene, which extracts columns of genes from supplementary tables. Genes are given as human symbols even where the study used another organism, and not in the table's order.

Genes (47): AMER1, APC2, AXIN1, AXIN2, BMP2, CDC42, CDH2, CHD8, CPE, CSNK2A1, CTNNB1, CUL3, DAB2IP, DACT1, DVL1, DVL3, FBXW11, FZD1, GLI3, KREMEN2, LRP5, MACF1, MED12, MESD, MITF, MLLT3, NKD1, NPHP4, NXN, PORCN, PRICKLE1, PSMA6, PTEN, RAC1, ROR2, SHH, SMO, SOST, SOX4, TBL1X, TBL1XR1, VRK1, WLS, WNT4, WNT5A, WWOX, ZNRF3
Column: main.nxml-Table_2-Gene

Genes (232): AMER1, AMER2, AMER3, AMOTL1, AMOTL2, APC, APC2, APCDD1, ARL6, AXIN1, AXIN2, BCL9, BCL9L, BRD7, BTRC, CALCOCO1, CCDC88C, CCN4, CCND1, CCNE1, CCNY, CD24, CD44, CDC42, CDC73, CDH3, CDK14, CELA1, CELSR1, CELSR2, CHD8, CPE, CPZ, CRIPTO, CSNK1A1, CSNK1A1L, CSNK1D, CSNK1G1, CSNK1G2, CSNK1G3, CSNK2A1, CSNK2A2, CSNK2B, CTHRC1, CTNNB1, CTNNBIP1, CTNND1, CTR9, CUL3, CYLD, DAB2, DACT1, DACT3, DDB1, DDIT3, DISC1, DIXDC1, DKK1, DKK2, DKK3, DKK4, DRAXIN, DRD2, DVL1, DVL2, DVL3, ETV2, FBXW11, FBXW4, FERMT2, FGF8, FRAT1, FRAT2, FRZB, FZD1, FZD10, FZD2, FZD3, FZD4, FZD5, FZD6, FZD7, FZD8, FZD9, GATA3, GATA4, GRHL3, GRK5, GRK6, GSK3A, GSK3B, HBP1, HHEX, HIC1, HMGXB4, HOXB9, INVS, KDM6A, KLHL12, KREMEN1, KREMEN2, LDB1, LEF1, LEO1, LGR4, LGR6, LRP4, LRP5, LRP6, LRRFIP2, LZTS2, MACF1, MAGI2, MARK1, MARK2, MCC, MED12, MESD, MITF, MYC, MYH6, MYOC, NDP, NDRG2, NHERF1, NKD1, NKD2, NKX2-5, NLK, NPHP3, NXN, OTULIN, PAF1, PIAS4, PITX2, PLCG2, PLPP3, PORCN, PPM1A, PRKAA1, PRKAA2, PROP1, PSEN1, PTEN, PTK7, PTPRU, PYGO1, PYGO2, RAC1, RARG, RNF138, RNF146, RNF43, ROR2, RSPO1, RSPO2, RSPO3, RSPO4, RTF1, RYK, RYR2, SDC1, SENP2, SFRP1, SFRP2, SFRP4, SFRP5, SHH, SKIC8, SMO, SNAI2, SOST, SOSTDC1, SOX17, SOX4, SPIN1, STK11, STRN, TAX1BP3, TBL1X, TBL1XR1, TBXT, TCF7, TCF7L1, TCF7L2, TGFB1I1, TLE1, TLE2, TLE3, TLE4, TLE5, TMEM198, TMEM88, TNIK, TNKS, TNKS2, TRABD2A, TRABD2B, UBE2B, USP34, VANGL2, VAX2, VRK1, VRK2, VRK3, WIF1, WLS, WNT1, WNT10A, WNT10B, WNT11, WNT16, WNT2, WNT2B, WNT3, WNT3A, WNT4, WNT5A, WNT5B, WNT6, WNT7A, WNT7B, WNT8A, WNT8B, WNT9A, WNT9B, WWOX, XIAP, ZBED3, ZBTB33, ZNRF3, ZRANB1
Column: mmc2.xlsx-Sheet1-Table_S2_Summary_of_genes_in_the_Wnt_signaling_pathway; mmc2.xlsx-Sheet1-Unnamed_2

Genes (81): APC, AXIN1, BCL9, BCL9L, CCND1, CDC42, CDH3, CHD8, CRIPTO, CTNNB1, DISC1, DVL1, DVL2, DVL3, FGF8, FZD1, FZD10, FZD2, FZD3, FZD4, FZD5, FZD7, FZD8, FZD9, GATA3, GATA4, GSK3B, HOXB9, KDM6A, LEF1, LGR4, LRP5, LRP6, MED12, MITF, MYC, MYH6, NDP, NKX2-5, OTULIN, PLPP3, PROP1, PSEN1, PTEN, PTK7, PTPRU, PYGO2, RARG, RSPO1, RSPO3, RYR2, SDC1, SFRP1, SHH, SMO, SNAI2, SOX17, SOX4, STK11, TBL1X, TBL1XR1, TBXT, TCF7, TCF7L1, TCF7L2, UBE2B, WNT1, WNT10B, WNT11, WNT2, WNT2B, WNT3, WNT3A, WNT4, WNT5A, WNT7A, WNT7B, WNT8A, WNT9A, WNT9B, ZNRF3
Column: mmc2.xlsx-Sheet1-Unnamed_3

Genes (60): AMER1, AMER2, APC, APC2, AXIN1, AXIN2, CHD8, CTHRC1, CTNND1, CUL3, CYLD, DAB2, DACT1, DACT3, DDIT3, DKK1, DKK2, DKK3, DRAXIN, DVL1, DVL2, DVL3, FRZB, FZD1, FZD6, GSK3A, GSK3B, INVS, KLHL12, KREMEN2, LEF1, LRP4, LRP6, LZTS2, MCC, NKD1, NKD2, NKX2-5, NPHP3, ROR2, SFRP1, SFRP2, SFRP4, SFRP5, SHH, SNAI2, SOST, SOSTDC1, SOX17, TCF7L2, TLE2, TLE5, WIF1, WNT11, WNT3A, WNT4, WNT5A, WNT5B, WNT9A, ZNRF3
Column: mmc2.xlsx-Sheet1-Unnamed_4

Genes (16): CDC42, CSNK2A1, CTNNB1, CUL3, LRP5, MACF1, MESD, PORCN, RAC1, SHH, SMO, SOX4, TBL1XR1, VRK1, WLS, WWOX
Column: mmc2.xlsx-Sheet1-Unnamed_5

Genes (18): AMER1, APC2, AXIN1, CHD8, CPE, DVL1, DVL3, FBXW11, MED12, MESD, MITF, NXN, PTEN, RAC1, ROR2, SOST, TBL1X, WNT5A
Column: mmc2.xlsx-Sheet1-Unnamed_6

Genes (690): AAAS, ABCB4, ABCC12, ACAA2, ACBD3, ACP6, ACSL4, ACSS3, ACTN4, ACTR3, ACVR1C, ADAM12, ADAMTS17, ADAMTS20, ADAT2, ADGRV1, ADRA2C, ADTRP, AGBL1, AIG1, AJAP1, AKIRIN2, AMIGO2, AMOTL1, ANGPT1, ANGPTL2, ANKRD1, ANLN, ANOS1, APBA2, APCDD1, APLNR, APPL2, ARHGAP12, ARHGAP20, ARHGAP26, ARHGAP28, ARID5B, ARL4A, ARL4C, ARRDC3, ASGR2, ASIC2, ASPSCR1, ASTN1, ASXL3, ATE1, ATF7IP2, ATG7, ATL2, ATP6AP2, AUTS2, AVL9, AXIN2, B4GALNT4, BACH2, BAMBI, BARX1, BCAS1, BCL6, BCL9, BCOR, BDH1, BDNF, BHLHE40, BICD1, BMP2, BMP4, BMPER, BRD7, BST1, BUD13, C11orf87, C1orf174, C7orf25, CA11, CABP7, CACNA2D1, CADM1, CAMK1G, CAPN12, CASP4, CCBE1, CCDC150, CCNB2, CCND2, CCNI, CCPG1, CCSER2, CD180, CD226, CD5, CD83, CDC14B, CDC42EP4, CDH11, CDH2, CDH5, CDH8, CDK14, CDK6, CDKAL1, CDKN2AIP, CELF4, CENPE, CENPX, CEP112, CEP135, CERS6, CETN1, CHD2, CHD9, CHRM2, CHRNA9, CHST9, CIBAR2, CLCA4, CLDN24, CLEC10A, CLXN, CNGB3, CNOT12, COBL, COG6, COL6A3, COLEC12, COMMD2, COPRS, COPS8, COTL1, COX7A1, CPLX2, CRB2, CRLF2, CSF1R, CSMD3, CSNK1G3, CSTF2T, CTDSPL, CTNNA2, CTNNB1, CUL3, CWC15, CXCL14, CYB5A, CYP24A1, CYP4V2, CYRIA, CYSLTR2, CYTIP, DAB1, DAB2IP, DACH1, DACT1, DBX1, DCD, DCP2, DDHD1, DDX18, DEF6, DENND1A, DENND4C, DEPDC1B, DEPDC7, DHFR, DIO2, DIPK1C, DISP1, DKK1, DLC1, DLG1, DMD, DMRTB1, DNAH14, DNAJC15, DNMT3A, DPEP1, DPH3, DPYD, DRAM1, DTNB, DTNBP1, DUSP11, DYM, E2F6, EDAR, EDEM1, EDIL3, EDN3, EDNRA, EEA1, EEPD1, EFCAB3, EFHD1, EFHD2, EGFLAM, EIF2AK1, ELAPOR1, ELFN1, EML6, EN1, ENC1, ENDOU, ENOX1, EPHA3, EPHA4, EPHB1, ERC2, ERCC6L2, ERICH2, ERVMER34-1, ETAA1, ETF1, ETV1, EXOC1, EXTL3, FABP5, FAM110B, FAM114A2, FAM124B, FAM133B, FAM174B, FAM180A, FAM241A, FAM3D, FAM9B, FANCE, FANCF, FANK1, FDX1, FGD2, FGD4, FGF10, FGF18, FGF20, FGFR2, FHOD3, FLYWCH1, FNDC3A, FOXC1, FOXN3, FOXO1, FREM2, FRG1, FZD1, FZD3, GAGE1, GALNT15, GAS2, GDNF, GFOD1, GFRAL, GGH, GGNBP2, GIGYF2, GIMAP5, GK, GLDC, GLI3, GMDS, GPR55, GPR83, GRB10, GRIA1, GRIA3, GRIN2A, GSE1, GSTO1, GTF2F2, GTF3C3, GYPA, GZMB, HAAO, HABP2, HABP4, HACD1, HACE1, HAPLN1, HAS2, HCN1, HCRTR2, HGF, HHIP, HMG20A, HMHB1, HNRNPLL, HOXA1, HSDL1, HSPA9, ICE2, ICOS, IFITM3, IGSF11, IL10, IL31, IL7, INHBA, INSC, INSIG2, IRF6, IRS1, ISM1, ITGA9, ITGB1, ITM2C, ITPR1, ITPR2, IZUMO1R, JAG1, JARID2, KAZN, KBTBD2, KCNE5, KCNQ5, KCNS3, KCNU1, KDM2B, KDM7A, KIAA1217, KIAA1328, KIDINS220, KIF18A, KIF26B, KIF5B, KIRREL3, KLHL14, KLKB1, KREMEN1, KREMEN2, KRT72, KRT74, L1TD1, L3MBTL4, LAMC2, LAPTM4A, LBR, LCORL, LDB2, LDHAL6B, LEP, LHX8, LIFR, LINGO1, LIPG, LMAN1, LORICRIN, LPP, LRATD2, LRFN5, LRIG2, LRMDA, LRP12, LRP8, LRRC53, LRTM1, LYPLAL1, LYSMD4, LYZL1, LYZL2, MAD1L1, MAD2L1, MAF, MAGI3, MAML2, MAML3, MAOA, MAP2K4, MAP3K7, MAP3K8, MAPKAPK2, MATN3, MBL2, MBOAT2, MBTPS1, MC2R, MC3R, MCM3, MEAK7, MED13, MED30, MEIS1, MGST2, MID1IP1, MIMS2, MINAR1, MIS18BP1, MIXL1, MLLT3, MLXIP, MME, MMP16, MRPL37, MRPL39, MRPS30, MSR1, MSX1, MSX2, MTHFS, MTMR2, MTPN, MUCL1, MYCN, MYO18B, MYO3B, MYOCD, NAV2, NCMAP, NCOR2, NEDD4, NELL1, NELL2, NFAM1, NFE2L3, NKAIN3, NKD1, NKX2-2, NMNAT2, NNT, NOL10, NOX3, NPHP4, NPSR1, NPVF, NPY, NR2E3, NR3C1, NRF1, NRG3, NRP1, NRP2, NSG2, NSMCE2, NSMCE3, NTNG1, NTNG2, NUAK1, NUDT4, NUFIP1, ODC1, OLA1, OLFM3, OMA1, OTOP1, OTOR, OTUD1, PAGE1, PAGE4, PALS2, PAM, PAPPA2, PAQR8, PARD3B, PARP11, PATJ, PAX1, PCDH18, PCDH19, PCDH7, PCGF5, PCSK2, PDCD6IP, PDE4D, PDGFD, PDGFRB, PDS5A, PEX5L, PFN2, PHF2, PHKB, PIGBOS1, PIK3R1, PIM1, PIRT, PIWIL4, PLAGL2, PLIN2, PLXNA4, PMP2, PODXL, POM121L12, POU4F2, PPFIA2, PPP1R2C, PPP1R3C, PPP2R3A, PRDM2, PRDM5, PRICKLE1, PRKX, PRORP, PRR9, PRRG4, PRTG, PSMA6, PTCH1, QDPR, RAB11FIP4, RAB6B, RAD51B, RALGPS1, RANBP2, RAP1GDS1, RAPGEF3, RASEF, RASGRF2, RASL11B, RBL2, RBM28, RBMS3, RCAN3, RDH14, REG3A, RERE, RERGL, RGS1, RGS21, RGS5, RGS9, RHOH, RIMS1, RIPK2, RNF13, RNF43, ROCK2, RORA, RPAP3, RPLP1, RPS29, RSPO2, RTTN, S1PR1, SACS, SALL1, SARM1, SCAND1, SCARB1, SDHAF4, SDK2, SEC14L1, SEMA3C, SEPTIN11, SEPTIN9, SERP2, SETX, SEZ6L, SGCD, SH3BP4, SH3GLB1, SHISA6, SHOX, SKAP2, SLC15A4, SLC16A11, SLC24A2, SLC25A48, SLC30A8, SLC35F5, SLC37A3, SLC44A5, SLC45A1, SLC46A1, SLC5A7, SLCO2A1, SLCO6A1, SLX4IP, SMAD7, SMAP1, SMARCA2, SMIM21, SMIM23, SNTB1, SNTG1, SNX10, SNX7, SOX4, SOX6, SP5, SP9, SPACA1, SPACA3, SPATA31D1, SPATA33, SPTBN1, SPTLC3, SSBP3, SSPN, ST3GAL4, ST6GALNAC3, ST6GALNAC5, ST8SIA6, STK39, STMN2, STOML3, STRA6, STX18, STXBP6, SULT1C3, SUPT4H1, SUZ12, TAB3, TACR3, TASP1, TBC1D7, TBL1X, TBX3, TCF20, TCF4, TCF7L2, TFB1M, TGIF1, THBS2, THOC3, TIMM9, TLE3, TLL2, TLR5, TM9SF3, TM9SF4, TMEM117, TMEM132C, TMEM167A, TMEM170B, TMEM26, TMEM51, TNFRSF19, TNKS2, TNS3, TOX3, TPCN2, TPGS2, TPRKB, TRAF3IP3, TRIB1, TRIB2, TRMT9B, TSC22D2, TSN, TSPAN5, TSSK1B, TTC8, TTLL11, TUBB2A, TUBB2B, TXNL1, TYW3, UACA, UBE2H, UBE2K, UBE2V2, UBXN2B, UFM1, UHRF2, ULK4, USP13, USP42, UTP6, VAPA, VAV3, VCX3B, VGLL4, VLDLR, VPS37C, VTI1A, WASHC3, WDR27, WNT4, WNT5A, YIPF5, ZBED11, ZBTB40, ZC3H11B, ZC3H11D, ZC3H12C, ZFP36L1, ZFP36L2, ZFPM2, ZIC3, ZMAT5, ZNF146, ZNF516, ZNF519, ZNF608, ZNF621, ZNF701, ZNF703, ZNF76, ZNF808, ZNF831, ZNRF3, ZPLD1
Column: mmc3.xlsx-Sheet1-Table_S5_Summary_of_beta-catenin_physical_target_genes_in_human_embryonic_stem_cells

Genes (26): AMOTL1, APCDD1, AXIN2, BCL9, BRD7, CDK14, CSNK1G3, CTNNB1, CUL3, DACT1, DKK1, FZD1, FZD3, KREMEN1, KREMEN2, NKD1, RNF43, RSPO2, SOX4, TBL1X, TCF7L2, TLE3, TNKS2, WNT4, WNT5A, ZNRF3
Column: mmc3.xlsx-Sheet1-Unnamed_2

Genes (10): BCL9, CTNNB1, FZD1, FZD3, SOX4, TBL1X, TCF7L2, WNT4, WNT5A, ZNRF3
Column: mmc3.xlsx-Sheet1-Unnamed_3

Genes (20): AXIN2, BMP2, CDH2, CUL3, DAB2IP, DACT1, DKK1, FOXO1, FZD1, GLI3, KREMEN2, MLLT3, NKD1, NPHP4, PRICKLE1, PSMA6, TCF7L2, WNT4, WNT5A, ZNRF3
Column: mmc3.xlsx-Sheet1-Unnamed_4

Genes (44): AAAS, ACSL4, ASXL3, AUTS2, BCOR, CDK6, CENPE, CEP135, COG6, CTNNA2, CTNNB1, CUL3, DHFR, DNMT3A, DPYD, DYM, EN1, ERCC6L2, EXTL3, FANCE, FANCF, HAAO, HACE1, LINGO1, MTHFS, MYCN, MYO18B, NSMCE2, NTNG2, PAPPA2, PDCD6IP, QDPR, RBL2, RNF13, RTTN, SALL1, SMARCA2, SOX4, TASP1, TCF4, TPRKB, TUBB2B, UFM1, YIPF5
Column: mmc3.xlsx-Sheet1-Unnamed_5

Genes (16): CCND2, CDH2, CSF1R, GLI3, GRIA3, LBR, MYCN, ODC1, PDGFRB, PTCH1, SNX10, SUZ12, TBC1D7, TBL1X, TCF20, WNT5A
Column: mmc3.xlsx-Sheet1-Unnamed_6

Paper: PMC11393693
